Paper: PMC5824544
Gene lists read by software from the paper's tables and supplementary files (Rummagene). Names were converted to human gene symbols, whatever the organism studied; row order is not kept.

Column: 12935_2018_Article_513.nxml--Node
Caption: few nodes, suggesting significant roles of the corresponding lncRNAs and PCGs. Notably, two lncRNAs, CTD-2**5**  Nodes with more than 15 connections in the network shown in Fig. 8CTD-2510F5.4CTB-193M12.5PCLAFMCM2CDC20RP11-467L13.7AURKAMCM7AURKBCCNA2CCNB1CDT1ENO1
Genes (10): AURKB, AURKA, CDT1, ENO1, PCLAF, CDC20, MCM7, MCM2, CCNA2, CCNB1
